Paper: PMC12512469
Gene lists read by software from the paper's tables and supplementary files (Rummagene). Names were converted to human gene symbols, whatever the organism studied; row order is not kept.

Column: 12864_2025_12072_MOESM1_ESM.docx-3-Symbol
Genes (20): AREG, C11orf96, CA2, CCL2, CCL20, CXCL1, CXCL2, FABP5, G0S2, LAMP3, MT2A, NNMT, PGC, PLA2G1B, SCGB1A1, SERPINA1, SFTPA1, SFTPA2, SFTPC, SLPI

Column: 12864_2025_12072_MOESM1_ESM.docx-3-Symbol_1
Genes (20): CHI3L2, CPB2, CSF3, DBI, DMBT1, DUSP6, F3, FGG, GADD45B, GKN2, ID1, ID2, LRRK2, MT1E, NFKBIA, NPC2, RND1, SAT1, SDR16C5, WIF1

Column: 12864_2025_12072_MOESM1_ESM.docx-3-Symbol_2
Genes (20): ABCA3, ADIRF, AZGP1, C2, CLDN18, CXCL3, CXCL8, HHIP, IL20RA, MFSD2A, MSMO1, MT1X, NAMPT, RPS17, RRAD, SDC4, SLC6A14, SOCS2, SOD2, ZDHHC3

Column: 12864_2025_12072_MOESM1_ESM.docx-3-Symbol_3
Genes (20): ACSL5, APOC1, CEBPD, CRTAC1, EGR1, FASN, FOSB, GCC2, ICAM1, LMAN2, MID1IP1, MMP7, PLS3, RGS16, RPS10, SELENOP, SERPINB1, TMEM98, TPPP3, TSC22D1

Column: 12864_2025_12072_MOESM1_ESM.docx-3-Symbol_4
Genes (20): ABCC3, ALDH3A1, ANXA4, CLIC6, FLNA, GGTLC1, GTF2I, HSP90B1, IFI27, LPP, MGP, PERP, PLA2G10, PRR15L, SEPHS2, SMIM22, SYNGR2, TMC5, TUBB2A, TXNDC17

Column: 12864_2025_12072_MOESM1_ESM.docx-3-Symbol_5
Genes (20): AGR3, ATRX, BCAP31, CANX, CD24, CLDN4, EFNA1, HLA-C, HSD17B11, KRT19, NQO1, P4HB, PDIA6, PLAAT4, RASD1, SOX4, SYNE2, TACSTD2, TMCO1, TUBB

Column: 12864_2025_12072_MOESM1_ESM.docx-3-Symbol_6
Genes (19): ACTG1, AQP3, AQP5, BCAT1, CIT, CLDN10, CLDN3, CTSE, EPCAM, HLA-A, MDK, PABPC1, PRSS8, RAMP1, SCPEP1, SDC1, SPINT2, TSC22D3, ZFP36L1

Column: 12864_2025_12072_MOESM1_ESM.docx-3-Symbol_7
Genes (17): APOD, ARHGDIB, CEACAM5, CEACAM6, CP, CRABP2, CTSD, GDF15, GSN, LAPTM4B, LGALS3BP, LY6E, PGRMC1, PLPP2, SCGB3A2, SPINK1, TIMP1
